Paper: PMC3875584
Source: Rummagene, which extracts columns of genes from supplementary tables. Genes are given as human symbols even where the study used another organism, and not in the table's order.

Column: pone.0085589.s003.xlsx-Sheet1-Unnamed_0
Caption: expression data (Ct values, gene expression values, fold change and p-value) are compiled in **Table S1**  Gene expression of Nrp1- and Nrp1+ Tfh cells.(XLSX)  Click here for additional data file
Genes (89): ACTB, ACTG1, ACTN1, ACTN2, ACTN4, BCL6, CCR6, CCR7, CD28, CD40, CD40LG, CTLA4, CXCL13, CXCR3, CXCR5, ESAM, FAS, FASLG, FOXP3, GATA3, ICAM1, ICAM2, ICAM5, ICOS, IFNG, IL10, IL10RB, IL13, IL17A, IL17F, IL17RA, IL17RB, IL2, IL21, IL21R, IL22, IL2RA, IL4, IL4R, IL5, IL5RA, IL6, IL6R, ITGA4, ITGA5, ITGAM, ITGB1, ITGB2, JAK2, JUN, MAP3K14, NFATC1, NFATC2, NFKB1, NRP1, PDCD1, PRDM1, RASSF5, RHOA, RHOH, ROCK1, ROCK2, RORC, S1PR1, SELE, SELL, SMAD1, SMAD2, SMAD3, SMAD4, SMAD5, SMAD6, SMAD7, STAT3, STAT4, STAT5A, STAT6, TBX21, TGFB1, TGFBR1, TNFRSF18, TNFRSF19, TNFRSF1B, TNFRSF9, TNFSF14, TNFSF4, VCAM1, VEGFA, ZAP70
